Paper: PMC11922723
Gene lists read by software from the paper's tables and supplementary files (Rummagene). Names were converted to human gene symbols, whatever the organism studied; row order is not kept.

Column: Table2.docx-0-Supplement_Table_2_Lasso_regression_results
Genes (5): F9 F8 ID1 ATP5PF F7
